Paper: PMC8822747
Gene lists read by software from the paper's tables and supplementary files (Rummagene). Names were converted to human gene symbols, whatever the organism studied; row order is not kept.

Column: 13058_2022_Article_1507.nxml--Germline_PV
Caption: HER2- were more commonly found in carriers with BRCA1, BRCA2 or PALB2 PVs (Table **4**)  TNBC, ER + /PR−, ER−PR + , based on germline PVBRCA1BRCA2PALB2ATMTP53CHEK2MMRPTENCDH1Control
Genes (9): ATM BRCA1 BRCA2 CDH1 CHEK2 MRC1 PALB2 PTEN TP53

Column: 13058_2022_Article_1507.nxml--Unnamed_0
Caption: HER2- were more commonly found in carriers with BRCA1, BRCA2 or PALB2 PVs (Table **4**)  TNBC, ER + /PR−, ER−PR + , based on germline PVBRCA1BRCA2PALB2ATMTP53CHEK2MMRPTENCDH1Control
Genes (8): ATM BRCA1 BRCA2 CDH1 CHEK2 PALB2 PTEN TP53
